Paper: PMC12266760 (part 1 of 4)
Source: Rummagene, which extracts columns of genes from supplementary tables. Genes are given as human symbols even where the study used another organism, and not in the table's order.

Column: ACEL-24-e70081-s008.xlsx-Linear_analysis_age-1_Age_Up
Genes (653): ABCA2, ABCB8, ABCC10, ACAP1, ACAP3, ACBD4, ACOT11, ACTL10, ADCY6, ADGRL1, ADPRHL1, ADRA2C, AGAP3, AHDC1, AKAP17A, AKAP8L, AKNA, AKT2, ALK, ALPK3, AMBRA1, AMZ1, ANAPC2, ANKLE2, ANKRD11, ANKRD13D, ANKRD23, ANKRD9, ANKS3, ANO9, AP3D1, ARFGAP1, ARFRP1, ARHGAP39, ARHGEF1, ARHGEF10L, ARHGEF16, ARHGEF17, ARHGEF18, ARHGEF19, ARID3A, ARMC9, ASB16, ASIC3, ASPSCR1, ATAD3B, ATG2A, ATG4B, ATN1, ATP13A1, ATP2A1, ATP6V1B1, ATXN2L, AUTS2, B4GALNT4, B9D1, BAZ2A, BBS5, BCAT2, BICD2, BICDL1, BICRA, BIRC7, BMP8A, BRD1, BRD4, BRICD5, BTBD19, C14orf180, C15orf62, C16orf46, C1orf159, C2CD2L, CABIN1, CACNB1, CAMSAP3, CAMTA2, CAPN10, CAPN15, CARNS1, CBX6, CC2D1A, CC2D1B, CCAR2, CCDC40, CCDC57, CCDC61, CCDC88B, CCDC9, CCDC92, CCDC9B, CCNL2, CD22, CD276, CDAN1, CDK10, CDKN2A, CEACAM19, CENATAC, CENPT, CEP164, CEP170B, CEP295NL, CFAP410, CHAD, CHFR, CHKB, CHTF18, CIC, CIMIP2B, CLASRP, CLDN15, CLEC16A, CLSTN3, CNKSR1, CNOT12, CNOT3, CNTROB, COL11A1, COL12A1, COL16A1, COL18A1, COL20A1, COL5A3, COL6A1, COL9A1, COL9A2, COLQ, CROCC, CSAD, CSNK1G2, CTBP1, CTC1, CTDP1, CTRL, CWC25, CXXC1, CYP26B1, D2HGDH, DAPK3, DDRGK1, DEAF1, DEF8, DENND1A, DENND2B, DENND4B, DERL3, DES, DGCR8, DGKQ, DHODH, DHX34, DHX38, DIRAS3, DLG5, DMBX1, DMPK, DMWD, DNAAF8, DNAH10, DND1, DNHD1, DOT1L, DPH1, DRC4, DVL1, DXO, E4F1, EBF4, EEIG1, EHMT1, EMC10, EME2, EML3, ENGASE, ENTPD6, EP400, EPN1, EPN2, EPS8L2, ERICH1, EVC2, EVL, EVPL, EXD3, FAAP100, FABP4, FADS2, FADS3, FAM193A, FAM193B, FAM229A, FAM50A, FAM53A, FANCC, FASN, FBRS, FBRSL1, FBXL18, FBXL19, FBXO10, FBXO31, FBXO44, FBXW5, FCSK, FHIP2B, FMNL3, FOXK1, FRMPD3, GAK, GALNS, GATD1, GCGR, GCN1, GET4, GGA1, GGA3, GGT7, GIGYF1, GLI4, GMEB2, GOLGA3, GPAT2, GPC1, GPR17, GPSM1, GRAMD4, GRIN3B, GRIPAP1, GRK6, GSE1, GTF2IRD1, GTPBP1, HAP1, HDAC4, HDAC7, HDGFL2, HELZ2, HEYL, HMCN2, HOMER3, HOOK2, HS3ST3A1, HSD17B3, HSF2BP, IDUA, IFITM10, IGHMBP2, IKBKG, INCENP, INKA2, INPP5E, INPPL1, INTS1, INTS11, IQCE, IQCN, IQSEC3, IRAK1, ITGA10, ITGA11, ITGA7, JDP2, JMJD4, JPH2, KCTD13, KDM4B, KDM5C, KHNYN, KIAA1614, KIF7, KLC3, KLHDC4, KLHL17, KLHL29, KMT2B, KMT2D, KMT5C, KNOP1, KRABD3, KRI1, KXD1, LAD1, LAMA5, LBX2, LCAT, LEMD2, LENG8, LPIN3, LRPAP1, LRRC14, LRRC56, LSS, LTBP3, LTO1, LY6G5B, MAD1L1, MADCAM1, MAFG, MAFK, MAG, MAML1, MAN2A2, MAN2C1, MAP3K12, MAP3K14, MAP7D1, MAPK8IP3, MAPKBP1, MARK2, MARVELD3, MAST2, MATCAP1, MAU2, MAVS, MBD6, MCM3AP, MDC1, MEIS3, MFGE8, MGRN1, MIB2, MICALL1, MICALL2, MIGA2, MIIP, MKRN2OS, MLLT6, MLXIP, MLXIPL, MLYCD, MNMIP1, MROH1, MRTFA, MST1R, MTA1, MTCP1, MTG2, MUC20, MUC5B, MUC6, MUS81, MVD, MYH11, MYH14, MYO15B, MYO7A, MZF1, NAA40, NACC2, NAT9, NCDN, NCKAP5L, NCKIPSD, NCOR2, NDOR1, NEURL4, NFATC4, NFIC, NISCH, NKAIN4, NLGN2, NOL3, NOS1AP, NPIPB11, NSMF, NTN3, NTRK3, NUMBL, NUP210, NUTM2D, NUTM2G, OBSCN, OGFR, OPA3, OPLAH, OSBPL7, OTUD5, P3H3, PABPC1L, PABPN1, PANO1, PAQR6, PATL2, PBX4, PCED1A, PCNT, PCNX3, PCSK7, PDIA2, PDXK, PERM1, PGAP6, PGBD1, PGGHG, PGP, PHLDA3, PHLDB1, PHRF1, PIAS4, PICK1, PIDD1, PIGL, PIGQ, PILRB, PIP5K1C, PIP5KL1, PITPNM2, PKD1, PLEC, PLEKHA4, PLEKHA7, PLEKHH1, PLEKHM1, PLIN4, PLK5, PLXNA2, PLXNA3, PLXNB1, PNKP, PNPLA6, PODNL1, POFUT2, POLE, POLG, POLM, POLR2F, POLR3H, POLRMT, POMT2, POU6F1, PPL, PPP1R12C, PPP1R16A, PPP6R1, PPP6R2, PRKRIP1, PROSER3, PRPF31, PRRC2A, PRRC2B, PSMG4, PTCD1, PTDSS2, PTP4A3, PTPN23, PVRIG, PYGB, RABEP2, RABL6, RAD9A, RAI1, RANGAP1, RAPGEFL1, RBM19, RBM33, REC8, RECQL4, REXO1, RGL3, RGL4, RHBDD3, RHOF, RHOT2, RIPOR3, RNASEH2C, RNF216, RNF40, RPTOR, RPUSD3, RRP1, RTEL1, RUSC2, SACK1G, SACK1H, SAFB, SAFB2, SAPCD2, SART1, SATB2, SBF1, SCAF1, SCAP, SCART1, SCGB2B2, SCRIB, SDK1, SDR39U1, SEC31B, SELENOO, SEPTIN5, SERPINF2, SETD1A, SETD1B, SETD4, SFSWAP, SFXN5, SGSM2, SH2D3A, SH3BP2, SHISA6, SHOX2, SHROOM1, SIL1, SIN3B, SIRT6, SKIC2, SLC12A4, SLC17A9, SLC25A29, SLC25A35, SLC26A1, SLC34A3, SLC39A13, SLC45A1, SLC4A2, SLC5A9, SLC66A2, SLC9A8, SLX4, SMARCA4, SMG5, SMTN, SMTNL1, SNAPC4, SNRNP70, SPATA25, SPEG, SPG7, SPHK2, SPPL2B, SPRED3, SPRN, SPSB3, SPTBN2, SREBF1, SRPK3, SRPX2, SRRM2, SSU72, ST6GALNAC6, STARD9, STK11, STRADA, STX1A, SUGP2, SUN2, SUPT5H, SYMPK, SYNE3, SYNGAP1, SZT2, TAF1C, TAS1R3, TBC1D10A, TBC1D10B, TBC1D10C, TBC1D8, TBKBP1, TBL3, TCF25, TCHP, TCOF1, TECPR1, TELO2, TG, THBS2, THBS4, THOC5, THOP1, TICRR, TLCD2, TLE2, TM7SF2, TMEM120B, TMEM129, TMEM234, TMEM259, TMEM63B, TMPRSS9, TNC, TNF, TNRC18, TOGARAM2, TOM1, TP73, TPGS1, TPM2, TRABD, TRAPPC10, TRAPPC14, TRIM11, TRIM62, TRIM65, TRIM7, TRIO, TRPV1, TSEN54, TSPOAP1, TTC7A, TUBGCP6, TYK2, UBN1, UNC5CL, UNK, UNKL, USP20, VPS9D1, VWA3A, WDR13, WDR97, WHAMM, XPC, XRCC3, YJU2B, ZBED4, ZBTB16, ZBTB17, ZBTB46, ZBTB48, ZBTB7A, ZBTB7B, ZC3H7B, ZDHHC11, ZDHHC8, ZFP41, ZFYVE27, ZGLP1, ZNF133, ZNF142, ZNF169, ZNF219, ZNF316, ZNF324, ZNF335, ZNF337, ZNF346, ZNF497, ZNF500, ZNF512B, ZNF513, ZNF541, ZNF580, ZNF587, ZNF598, ZNF653, ZNF7, ZNF771, ZNF783, ZSCAN1, ZSWIM4, ZSWIM8, ZZEF1

Column: ACEL-24-e70081-s008.xlsx-Linear_analysis_age-2_Age_Down
Genes (779): AAMDC, AASDHPPT, ABHD10, ABI1, ACAA2, ACAP2, ACAT1, ACTR10, ACVR2A, ADAM10, ADGRL2, ADGRL4, ADIPOR1, AGPS, AKAP11, AKTIP, ALDH1A2, ALDH9A1, ALG10, ALG11, ANAPC13, ANGEL2, ANKRD46, ANKRD50, ANOS1, AP1S2, AP2B1, AP3M1, APH1B, APOOL, APPBP2, APPL1, ARFIP1, ARHGAP19, ARHGAP29, ARHGAP42, ARHGAP5, ARHGEF12, ARIH1, ARL1, ARL14EP, ARL15, ARL5B, ARL6IP5, ARLN, ARMC1, ARMCX3, ARPC1A, ARPP19, ASAH1, ASB7, ASNSD1, ATF2, ATL2, ATP23, ATP2C1, ATP5PO, ATP6V1E1, ATP7A, ATXN10, ATXN7L3B, B3GLCT, BBX, BCLAF1, BEX4, BIRC2, BLOC1S6, BMI1, BMPR2, BNIP2, BNIP3L, BPGM, BROX, BTBD10, BTBD7, BTRC, C3orf38, C5orf24, CACUL1, CALCRL, CALM1, CALM2, CAMSAP2, CAND1, CAPZA2, CASD1, CAV2, CBX1, CBX3, CCDC117, CCDC6, CCL3L3, CCNY, CCPG1, CCSER2, CD109, CD163L1, CD226, CD46, CDC23, CDC42, CDC42SE2, CDC50A, CDC5L, CDC73, CDH18, CDK7, CEP57, CEPT1, CERS6, CERT1, CETN2, CFAP68, CFI, CFL2, CGGBP1, CGRRF1, CHML, CHMP3, CHMP5, CLCA2, CLCN3, CLDND1, CLHC1, CLIC2, CLN5, CMTR2, CNIH1, CNOT2, CNOT6, CNOT7, CNRIP1, COG6, COMMD2, COPG2, COPS2, COPS4, COX7A2L, COX7C, COXFA4, CPD, CPNE3, CREB1, CREBL2, CREBRF, CREG1, CRYBG3, CSDE1, CSE1L, CSNK1G3, CSNK2A1, CSRP2, CTDSPL2, CTSC, CUL2, CUL3, CUL5, CYP20A1, CYP2U1, CYRIA, CYSLTR1, CYYR1, CZIB, DAD1, DARS1, DCAF12, DCK, DCP2, DCTN4, DCTN5, DDX6, DENND10, DENND4C, DENR, DERA, DESI2, DHX40, DIPK1C, DIPK2A, DLD, DLG1, DMAC1, DMXL1, DNAJB14, DNAJB4, DNAJC13, DOCK4, DOCK7, DPM3, DPP4, DPP8, DPY19L1, DPY19L3, DPY19L4, DPY30, DRAM2, DSTN, DUS4L, DUSP3, DYNC1I2, DYNLL1, DYRK1A, EEIG2, EFCAB14, EHBP1, EIF1AX, EIF2A, EIF2S3, EIF3H, EIF3L, EIF4A2, EIF4B, EIF5, ELK4, ELMOD2, ELP2, EPHA3, EPS15, ERBIN, ERCC8, ERMP1, ESD, ETNK1, EVI5, EXOC5, F8, FAM114A2, FAM162A, FAM199X, FAR1, FAT4, FBXL3, FBXL4, FBXL5, FBXO28, FBXO33, FBXW11, FCHO2, FEM1B, FERMT2, FEZ2, FGFR1OP2, FHIP2A, FLRT3, FLT1, FMR1, FNBP1L, FOXN2, FPGT, FRMD4B, FRS2, FRYL, FXR1, G2E3, G3BP2, GABARAPL2, GABPA, GALC, GALNT3, GATM, GDAP2, GFM2, GFRA1, GGPS1, GIPC2, GLB1, GLOD4, GLS, GMFB, GNA13, GNAQ, GNB4, GNPDA1, GOLGA7, GOLT1B, GOPC, GPBP1, GPD2, GPN1, GRB10, GTF2A1, H2AC8, H2AZ1, HACD2, HADHB, HAUS1, HBP1, HCFC2, HEATR5A, HGF, HIBADH, HINT3, HLTF, HSBP1, HSD17B11, HSD17B12, HSF2, IARS2, ICE2, ID2, IFT52, IMPA1, IMPACT, INSIG2, IPO11, IPO8, ISCU, ITFG1, JADE3, JAZF1, JKAMP, KBTBD2, KCMF1, KCNMB2, KCTD9, KDM5A, KGD4, KIDINS220, KIT, KLHL15, KLHL20, KLHL28, KLHL7, KLHL9, KRAS, LAMP2, LAMTOR3, LANCL1, LATS1, LDB2, LEPROT, LEPROTL1, LGALS8, LGMN, LIPA, LIX1L, LMBR1, LMBRD1, LNPEP, LNPK, LPAR6, LRRC28, LRRC40, LRRC58, LRRC8C, LRRC8D, LSM5, LTA4H, LTAP1, LTN1, LYPLAL1, LYSET, LYSMD3, MAN1A2, MANBA, MANEA, MAP1LC3B, MAP1LC3C, MAP3K2, MAPK1, MAPK6, MAT2B, MBIP, MBNL2, MCF2, MCFD2, MDFIC, MEAF6, MED13, MED21, MED23, MEST, METAP1, METTL9, MFAP3, MFF, MGAT4A, MGST3, MIB1, MID2, MIGA1, MKKS, MLANA, MME, MMGT1, MOCS2, MORC3, MORF4L1, MOSPD1, MOSPD2, MPZL3, MRPL10, MRPL13, MRPL16, MRPL33, MRPL35, MSL2, MTF2, MTMR2, MTPN, MTX3, MYO5A, NAA30, NAB1, NBR1, NCK1, NCKAP1, NCOA4, NDUFA12, NDUFA2, NDUFA5, NDUFB5, NDUFS4, NEDD1, NEDD4, NEDD8, NEK7, NF1, NFIB, NFU1, NHLRC2, NIPSNAP3A, NMD3, NMRK1, NPR3, NR3C1, NT5C2, NT5DC1, NTAQ1, NUDT21, NUFIP2, NUP133, NUP160, NUP205, NUP54, NXT2, OAT, ORC3, OSBPL8, OSGIN2, OSTF1, PAFAH1B2, PAPOLG, PAPSS1, PAQR3, PBRM1, PCDH17, PCGF5, PCMTD1, PDCD6IP, PDCL, PDE10A, PDS5B, PEX19, PEX2, PGM1, PGRMC1, PHF6, PHKB, PICALM, PIGK, PIGM, PIK3C2A, PIK3CB, PIK3R4, PJA2, PKN2, PLA2G4A, PLA2G7, PLEKHF2, PLS3, PLSCR4, POLR2G, POT1, PPA2, PPFIBP1, PPIL4, PPIP5K2, PPP1CC, PPP1R3B, PPP2R5C, PPP6C, PPT1, PRCP, PREPL, PREX2, PRKAR1A, PRKD3, PRRC1, PSMG2, PTAR1, PTBP3, PTPN4, PUM2, QKI, QSER1, RAB11A, RAB11FIP2, RAB12, RAB14, RAB18, RAB22A, RAB28, RAB2A, RAB33B, RAB38, RAB8B, RAC1, RAD21, RALA, RALB, RANBP6, RAP1A, RAPGEF2, RARS1, RASSF9, RAVER2, RB1, RBBP5, RBM18, RBM27, RBPJ, RC3H2, RCBTB2, RCHY1, RCN2, RDX, REEP5, RFX7, RGS18, RIC8B, RIF1, RIT1, RLIM, RMND5A, RNF13, RNF14, RNF145, RNF180, RNF2, RNF38, RO60, RPA1, RPA3, RPL15, RPL22, RPL30, RPL34, RPL35A, RPL37, RPP30, RPS12, RPS15A, RPS23, RPS6KA3, RPS8, RRAGD, RSF1, RSL24D1, RUNDC3B, RXRG, RYBP, RYK, SACM1L, SAMTOR, SBF2, SCAMP1, SCOC, SCP2, SCYL2, SDHD, SEC24B, SEC62, SECISBP2L, SELENOF, SELENOP, SELENOT, SEMA5A, SEMA6A, SEMA6D, SEPTIN7, SERBP1, SERINC1, SERINC3, SERTAD2, SESN3, SF3B1, SGCD, SH3BGRL, SH3BGRL2, SHOC2, SIKE1, SIRT1, SKA2, SKIC3, SLC18B1, SLC25A36, SLC25A40, SLC30A4, SLC30A6, SLC35A1, SLC35A5, SLC39A9, SLC40A1, SLC44A1, SLC71A1, SLC9B1, SMAD2, SMAD5, SMARCA1, SMARCE1, SMC2, SMG8, SMIM26, SMIM30, SMU1, SNAPIN, SNRK, SNX3, SNX5, SNX6, SOCS5, SOCS6, SOS1, SP3, SPAST, SPIN1, SPOPL, SPTLC2, SPTLC3, SPTY2D1, SREK1IP1, SRP9, STAG2, STAM2, STARD3NL, STAU2, STMP1, STRN, STX7, STXBP3, SUB1, SUCLG1, SUGT1, SUPT4H1, SYNJ2BP, SYPL1, TAB2, TAF7, TAF9B, TAOK1, TASOR, TBC1D19, TBCCD1, TBCEL, TBL1XR1, TCAIM, TCEAL8, TCF4, TDP2, TECTB, TEK, TFAM, TGFBR1, THUMPD1, TIPRL, TLL1, TLR4, TLR5, TM9SF2, TMEM106B, TMEM14C, TMEM167A, TMEM167B, TMEM184C, TMEM209, TMEM245, TMEM254, TMEM258, TMEM260, TMEM263, TMEM50A, TMEM60, TMEM70, TMEM87A, TMOD2, TMTC3, TNPO1, TOMM7, TOMM70, TPRG1L, TPT1, TRAK2, TRAPPC8, TRIQK, TRMT112, TSN, TTC33, TWSG1, TXNDC16, UBE2D3, UBE2E1, UBE2G1, UBE2W, UBE3A, UBXN10, UBXN7, UGP2, UQCR10, UQCRB, USP14, USP27X, USP33, USP37, USP51, USP9X, UXS1, VAPA, VBP1, VCF2, VCPIP1, VIRMA, VMA21, VPS13A, VPS26A, VPS29, VPS35, VPS45, VPS8, VRK1, VTA1, VTI1B, WASHC4, WASHC5, WDFY1, WDR11, WDR48, XPO4, XPO7, YIPF5, YIPF6, YOD1, YPEL5, YTHDF2, YTHDF3, YWHAZ, ZBTB10, ZBTB14, ZBTB33, ZBTB41, ZBTB44, ZBTB6, ZFAND1, ZFAND6, ZMYM1, ZMYM2, ZMYND11, ZNF148, ZNF225, ZNF24, ZNF254, ZNF280D, ZNF415, ZNF420, ZNF426, ZNF436, ZNF442, ZNF45, ZNF451, ZNF501, ZNF507, ZNF518B, ZNF521, ZNF615, ZNF627, ZNF644, ZNF669, ZNF728, ZNF85

Column: ACEL-24-e70081-s008.xlsx-AMD_stage-specific-1_eAMD_Up
Genes (991): AAMDC, ABCA8, ABCG2, ABHD10, ABHD14A, ACAA2, ACADM, ACADSB, ACAT1, ACER2, ACVR1C, ACVR2A, ADA2, ADD3, ADGRE3, ADGRL2, ADI1, ADNP, ADPRH, AFTPH, AHCYL2, AIG1, AKAP10, AKAP11, AKTIP, ALDH6A1, ALDH7A1, ALX1, AMZ2, ANG, ANGPT1, ANKAR, ANKIB1, ANKMY2, ANKRD13A, ANKRD30B, ANO6, ANOS1, ANXA4, AP3S1, APH1B, APLF, APOBEC3C, APOOL, APPBP2, ARFIP1, ARHGAP15, ARHGAP28, ARHGAP42, ARHGAP5, ARHGEF3, ARHGEF6, ARL15, ARL4C, ARL6IP1, ARL6IP5, ARLN, ARMCX1, ARMCX3, ARMCX6, ARMH4, ARNT, ARPP19, ARSK, ASAH1, ASH2L, ASPN, ASTE1, ATE1, ATF1, ATF2, ATF7IP, ATP2C1, ATP7A, ATP8A1, ATRAID, B3GLCT, B4GAT1, BAG4, BARD1, BBS10, BBS2, BBX, BCAT1, BCKDHB, BDH2, BET1, BEX4, BFSP1, BICRAL, BLOC1S5, BLTP1, BMI1, BMP3, BPTF, BROX, BTD, C10orf90, C16orf89, C1GALT1, C1GALT1C1, C1QTNF2, C1QTNF7, C21orf91, C4orf33, C5orf24, CA5B, CAB39L, CALCRL, CALHM5, CALM1, CAPZA2, CAT, CAV1, CBX5, CCDC121, CCDC152, CCDC28A, CCDC68, CCL5, CCL8, CCNDBP1, CCNG1, CCNG2, CCNI, CCNY, CCPG1, CCSAP, CCSER2, CD1E, CD200R1, CD226, CD247, CD2AP, CD302, CD52, CD86, CD96, CDADC1, CDC14A, CDC14B, CDC42SE2, CDK19, CDK6, CDKN2AIP, CDON, CEACAM3, CENPQ, CEP120, CEP128, CEP70, CEPT1, CERKL, CERS6, CETN3, CFAP20DC, CFI, CHMP5, CHRM3, CHRNA5, CHST9, CHURC1, CILK1, CIMAP3, CLASP2, CLDN1, CLDND1, CLIC5, CLN5, CMBL, CMTR2, CNBD1, CNIH4, CNOT6, CNOT6L, CNOT7, CNPY4, CNRIP1, CNTN1, CNTN4, COA5, COG2, COL14A1, COMMD6, COX7A2L, CPED1, CPNE3, CPQ, CPS1, CPVL, CRBN, CREB1, CREBL2, CREBRF, CRIPT, CRISPLD1, CRYL1, CRYZ, CSDE1, CSRP2, CSTF1, CTBS, CTCF, CTDSPL2, CTNNAL1, CTPS2, CTSO, CUL2, CUL5, CXCR4, CYB5D2, CYBRD1, CYP20A1, CYP2U1, CYP39A1, CYP4Z1, CYSLTR1, CZIB, DARS1, DCAF6, DCK, DCLRE1A, DCTN6, DDR2, DDX6, DEFA3, DEFA4, DENND1B, DENND4C, DERA, DESI2, DHX40, DIO2, DISP1, DLG1, DMKN, DMXL1, DNAJB14, DNASE2, DOCK7, DORIP1, DPEP2, DPH5, DPP8, DPY19L4, DPY30, DRAM2, DSTN, DUSP19, DYNC1I1, DYRK1A, DYRK2, EAPP, ECM2, EDNRB, EFCAB11, EFNB2, EIF3E, EIF3L, EIF4A2, EIF4B, EIF4E3, EMCN, ENDOD1, ENPP5, ENPP6, EPB41L5, EPHA3, EPS15, ERBB4, ERMP1, ESYT2, ETFRF1, ETNK1, ETV1, EVI2A, EVI2B, EXD2, EXPH5, F8, FAABTP, FAM149B1, FAM171B, FAM228B, FAM76A, FAM8A1, FBXL3, FBXL5, FBXO11, FBXO33, FBXO40, FBXO8, FCGR3B, FCHO2, FEM1B, FER, FEZ2, FGD6, FGFBP2, FGL2, FKBP7, FLRT2, FLRT3, FLT1, FMO1, FMO4, FMR1, FNBP1L, FOLH1, FOXN3, FPR3, FRK, FRMD3, FRRS1L, FRS2, FSBP, FUCA1, G3BP2, GABPA, GCNT4, GGPS1, GLOD4, GLT8D2, GNA13, GNG11, GOLM2, GOLPH3L, GOPC, GPD1L, GPHA2, GPR141, GPRIN3, GSTA4, GTF2A1, GUCY1A1, GUSB, GXYLT1, H4C5, HACD3, HACD4, HADH, HAUS1, HBP1, HCAR1, HCFC2, HECW2, HEPH, HERPUD2, HFE, HHIP, HIBADH, HINT3, HLA-DMB, HLTF, HMCN1, HMGN3, HPGDS, HPS3, HPSE, HRH1, HSD17B11, HSDL1, HSDL2, HVCN1, IARS2, IFTAP, IGBP1, IGIP, IKZF5, IL17RD, ILK, IMPA1, IMPACT, ING4, INTS2, IPO11, IQGAP2, IRAG2, IRF6, IRX6, ISCU, ITFG1, ITIH5, ITM2A, ITM2B, IVNS1ABP, JAM2, JAM3, JAML, JKAMP, JMY, JRKL, KAT2B, KBTBD3, KBTBD6, KBTBD7, KCNE3, KCNMB2, KCNS1, KCTD9, KDM6A, KHDRBS1, KIT, KITLG, KIZ, KLF12, KLF3, KLHDC1, KLHL20, KLHL24, KLHL28, KLHL7, KLHL9, KLRK1, KRCC1, LANCL1, LATS1, LCORL, LDAF1, LEPROTL1, LIN9, LIPA, LIX1L, LMBRD1, LMBRD2, LMNTD1, LNPK, LPAR6, LPCAT2, LPGAT1, LRRC17, LRRC58, LRRC8C, LRRC8D, LTA4H, LYPLAL1, LYSMD3, LZIC, MAGEH1, MAMDC2, MAN1A2, MANBA, MANEA, MAP3K1, MAP3K2, MAT2B, MBD5, MBNL3, MBP, MBTD1, MCF2, ME1, MED13, MED21, MED23, MEF2A, MEF2C, MEGF10, MEOX1, MEOX2, MET, METTL18, METTL25, METTL4, METTL9, MFF, MGST2, MGST3, MIB1, MID2, MIMS2, MINDY2, MITF, MKX, MLLT3, MMUT, MOCS2, MORC3, MOSPD1, MOSPD2, MPDZ, MPEG1, MPP7, MRAP2, MRPL45, MRPS14, MRPS6, MS4A7, MSL2, MSRB3, MTIF3, MTNAP1, MTUS1, MXI1, MYBL1, MYCT1, MYH10, MYLIP, MYO1B, N4BP2L1, NAALADL2, NAB1, NADK2, NAP1L2, NAT1, NCALD, NCOA1, NCOA2, NCOA4, NDC80, NDFIP1, NDNF, NECTIN3, NEK7, NENF, NEO1, NFAT5, NFATC3, NFE2L2, NFU1, NHLRC2, NIPSNAP2, NMRK1, NMT2, NPAT, NPEPPS, NPHP3, NR1D2, NR3C2, NSL1, NSUN3, NT5DC1, NTN4, NUDT12, NUDT21, NXPH3, OAZ2, OCLN, OGN, OLFML1, OMA1, OMD, ORC3, OSBPL8, OSBPL9, OSTF1, OTUD1, OXCT1, OXR1, P2RY13, P2RY14, P4HA1, PABIR1, PABPC4L, PAK3, PALS1, PAQR8, PCDH18, PCMTD1, PCMTD2, PCYOX1, PDCD4, PDCL, PDE5A, PDGFC, PDGFD, PDGFRL, PDP1, PDS5B, PDZD11, PECR, PELI2, PEX1, PGBD2, PGM5, PGRMC1, PHC3, PHKB, PHTF2, PHYH, PIGK, PIGP, PIK3CB, PIR, PLA2G7, PLAG1, PLCB4, PLCL1, PLCL2, PLD5, PLEKHF2, PLK2, PLS3, PLXDC2, PMAIP1, POFUT3, POGLUT3, POLI, PON2, POT1, PPFIBP1, PPM1A, PPP1CC, PPP2R5C, PPP3CB, PRCP, PRDM5, PRKAA2, PRKAB2, PRKACB, PRKAR1A, PRKD3, PRKG1, PROS1, PRSS12, PRTFDC1, PSAT1, PSEN1, PSIP1, PSMD10, PTER, PTGR1, PTPN4, PTPRA, PTPRK, PTRHD1, PUM2, PURA, QSER1, RAB22A, RAB27A, RAB2B, RAB30, RAB33B, RAB38, RAB5B, RABGAP1L, RAD17, RAD54B, RAG1, RALGAPB, RANBP3L, RASEF, RASGRF2, RASGRP3, RASSF2, RASSF3, RASSF9, RAVER2, RB1, RBBP7, RBL2, RBM43, RBP7, RCBTB2, RDH11, RECK, REEP3, RFC1, RFX7, RGN, RGS1, RGS18, RGS4, RGS5, RHOQ, RHOT1, RICTOR, RIDA, RIT1, RMND5A, RNASE1, RNASE6, RNASEL, RNF103, RNF13, RNF130, RNF139, RNF180, RNF19A, RNF2, RNF38, RNFT1, RO60, RPRD2, RPS6KA5, RRAGD, RRM2B, RSBN1, RSF1, RXFP1, RYBP, RYK, SACM1L, SAMD12, SAMD3, SAMD8, SARAF, SATB1, SCAMP1, SCRN3, SDC2, SEC11A, SEC24B, SECISBP2L, SELENOP, SEMA3C, SEMA3D, SENP7, SERINC1, SERINC3, SERPINI1, SERTAD4, SESN3, SESTD1, SETDB2, SGCB, SGCD, SGCE, SGCG, SH2D1B, SH3BGRL, SH3KBP1, SIRT1, SKA2, SLAIN2, SLC12A2, SLC14A1, SLC17A5, SLC25A30, SLC25A36, SLC25A40, SLC26A7, SLC35A1, SLC35A5, SLC39A10, SLC39A6, SLC40A1, SLC46A3, SLC66A3, SLCO1B3, SLCO1C1, SLIT2, SLU7, SMARCA1, SMARCA5, SMARCE1, SMCHD1, SMG8, SMIM10, SMIM19, SMIM26, SMPDL3A, SNAP29, SNRK, SNRNP27, SNX18, SNX30, SNX7, SOCS5, SORL1, SOS1, SOX5, SOX6, SP4, SPAG9, SPAST, SPATA7, SPIN1, SPOP, SPOPL, SPPL3, SPTLC1, SPTLC3, SSPN, SSTR1, ST13, ST6GALNAC5, ST8SIA6, STAG2, STAM, STAM2, STAU2, STK17B, STK24, STK39, STMP1, STRADB, STRN, STXBP3, SUCNR1, SULT1C4, SUPT4H1, SYNJ2BP, SYTL2, TAB2, TAF7, TASOR, TBC1D19, TBL1XR1, TCEAL1, TCEAL8, TCP11L2, TCTN1, TDRD7, TES, TET2, TGFA, THAP5, THNSL1, TIGD2, TIGD6, TIGIT, TIMMDC1, TLK1, TLR3, TLR5, TM4SF18, TM6SF1, TM7SF3, TM9SF2, TMA7, TMEM106B, TMEM106C, TMEM117, TMEM123, TMEM135, TMEM14A, TMEM14C, TMEM150C, TMEM18, TMEM230, TMEM245, TMEM255A, TMEM263, TMEM47, TMEM60, TMLHE, TMOD3, TMX4, TNFSF4, TNFSF8, TNKS2, TOM1L1, TOPORS, TOR1AIP1, TP53INP1, TPT1, TRAF6, TRAK2, TRIM2, TRIM24, TRIM32, TRIM33, TRIQK, TRMT1L, TSPAN12, TSPAN2, TSPAN6, TSPYL1, TTC33, TTC8, TUSC3, TWSG1, TXNDC16, TYRP1, TYW3, UBE2B, UBE2G1, UBE2Q1, UBE2Q2, UBQLN2, UBTD2, UBXN7, UFSP2, UNC5C, UNG, UQCRB, USF3, USP12, USP28, USP30, USP33, USP51, UST, VANGL1, VCF2, VEGFC, VEZF1, VEZT, VIM, VIRMA, VIT, VLDLR, VNN1, VNN2, VPS13A, VPS41, VPS4B, VTI1B, VWA8, WAC, WASHC3, WASL, WDR44, WDR48, WDR5B, WDSUB1, WFIKKN2, WNK3, XG, XPO7, YEATS4, YPEL5, YWHAZ, ZBED11, ZBED3, ZBED8L, ZBTB1, ZBTB10, ZBTB11, ZBTB14, ZBTB20, ZBTB26, ZBTB33, ZBTB38, ZBTB41, ZBTB44, ZBTB6, ZC2HC1A, ZC3H6, ZCWPW2, ZDBF2, ZDHHC15, ZFAND6, ZFP14, ZFP90, ZFX, ZFYVE21, ZHX1, ZMAT3, ZMYM1, ZMYM2, ZMYND11, ZMYND12, ZNF124, ZNF136, ZNF148, ZNF17, ZNF211, ZNF225, ZNF227, ZNF24, ZNF253, ZNF33B, ZNF350, ZNF41, ZNF415, ZNF420, ZNF426, ZNF436, ZNF438, ZNF45, ZNF483, ZNF510, ZNF512, ZNF518B, ZNF561, ZNF569, ZNF571, ZNF572, ZNF573, ZNF585A, ZNF610, ZNF615, ZNF616, ZNF624, ZNF644, ZNF66, ZNF677, ZNF680, ZNF684, ZNF699, ZNF704, ZNF711, ZNF799, ZNF836, ZRANB1, ZSCAN31, ZYG11B, ZZZ3

Column: ACEL-24-e70081-s008.xlsx-AMD_stage-specific-2_eAMD_Down
Genes (744): A1BG, AACS, ABCB6, ABCC1, ABCC10, ABHD17C, ABLIM2, ABTB3, ACAD9, ACTL10, ADAM15, ADAT3, ADCK5, ADCY4, ADH4, ADISSP, AFG2B, AIFM2, AKT1, ALDH16A1, ALG3, ANAPC2, ANKDD1A, ANKLE2, ANKRD39, ANKS6, AOC2, AP2S1, AP3D1, AP5B1, AP5Z1, APBA3, APCDD1L, APRT, ARFGAP1, ARFIP2, ARFRP1, ARHGAP23, ARHGAP39, ARHGAP4, ARHGEF11, ARHGEF19, ARMC5, ARMC6, ASB6, ASL, ASMTL, ASPSCR1, ATAD3A, ATAD3B, ATAT1, ATG4B, ATOSB, ATP6V1C2, ATXN2L, ATXN7L3, AURKAIP1, B3GAT3, B4GALNT4, B4GALT7, BAG1, BANF1, BCR, BEND3, BICRA, BIN3, BMP1, BOP1, BORCS8, BPIFB1, BRD9, BTBD19, BUD23, C15orf62, C19orf25, C19orf47, C1orf122, C1orf159, C8orf48, CABIN1, CACTIN, CAD, CAMTA2, CAPN13, CAPN15, CAPN5, CARD19, CARD9, CCAR2, CCDC124, CCDC200, CCDC57, CCDC85B, CCDC9, CCL16, CCNL2, CCS, CDC37, CDH24, CDK10, CDK16, CDR2L, CEACAM19, CENPT, CENPV, CEP164, CFAP210, CHERP, CHFR, CHPF2, CHRDL2, CLASRP, CLCF1, CLCN6, CLIP2, CLN6, CLN8, CLPB, CLTB, CLUH, CMSS1, CNOT3, COL27A1, COQ4, COQ8B, CPNE5, CRACR2A, CRELD2, CSNK1G2, CTBP1, CTDP1, CTPS1, CTTN, CTU2, CXXC1, CYBC1, CYC1, CYP17A1, CYTH1, DAZAP1, DCUN1D5, DDRGK1, DDX31, DDX49, DDX51, DDX55, DDX56, DENND4B, DESI1, DGCR8, DGKQ, DHODH, DHX30, DHX34, DHX37, DMWD, DNAJC11, DNAJC5, DNHD1, DNLZ, DNMT1, DOHH, DOT1L, DPH1, DPH2, DPH7, DPM2, DPP3, DPP9, DRC4, DTX2, DUS1L, DUS3L, DVL1, DXO, E2F4, E4F1, EBF4, EBNA1BP2, EHMT1, EIF2B5, EIPR1, ELMO3, EMG1, EML3, ENTPD6, ENTPD7, EP400, EPN1, ERCC1, ERICH1, ESRP2, ESRRA, ETHE1, EXOG, EXOSC5, EXOSC6, F2RL3, FAAP100, FADS3, FAM174C, FAM193A, FAM20C, FAM221B, FAM50A, FAM78B, FARSA, FASTK, FASTKD4, FBRSL1, FBXL18, FBXL19, FBXL6, FEM1A, FHIP1B, FHIP2B, FKBP11, FLG, FNDC4, FOXRED1, FPGS, FRMD8, FRMPD3, GABRE, GAK, GAREM2, GATD1, GCN1, GGA1, GGA3, GHRL, GINS4, GK5, GLYCTK, GMEB2, GMPPA, GMPPB, GNB1L, GNL3L, GOLGA3, GPATCH4, GPC1, GPD1, GPHN, GPR173, GPR35, GPSM1, GRAMD1A, GRIPAP1, GRWD1, GTF2H4, GTF2IRD1, GTPBP1, GTPBP6, GYS1, H2AX, HAPLN3, HARS1, HAUS7, HCFC1, HDAC7, HDHD5, HGS, HIRA, HIVEP3, HM13, HMBS, HPN, HRAS, HSPBP1, HYPK, IBA57, IDUA, IFITM10, IFRD2, IGHMBP2, IKBKE, IL18BP, IL36R, IL3RA, ILF3, ILKAP, IMP4, INAFM1, INSC, INTS1, INTS11, INTS15, IQCJ-SCHIP1, IRAK1, IRGQ, ISOC2, ITPA, JMJD4, KAT2A, KATNB1, KAZN, KDM5C, KIF4A, KIF7, KIFC3, KLC1, KLF16, KLHDC4, KLHL25, KLHL29, KMT2B, KMT2D, KNOP1, KRI1, KXD1, L3MBTL2, LAS1L, LEMD2, LENG9, LETM1, LIMK1, LIN37, LMNB2, LMTK1, LONP1, LOXL2, LRFN4, LRRC14, LRRN4, LRWD1, LTB4R, LTB4R2, LTO1, LUC7L, LYPLA2, MAD1L1, MAD2L2, MAFK, MAN2C1, MAP1S, MAP3K10, MAPK11, MAPK8IP3, MAPKBP1, MAU2, MBD3, MCM3AP, MDN1, ME3, MECR, MED15, MED22, MED24, MEIS3, MEX3A, MGRN1, MICALL1, MICALL2, MIGA2, MIIP, MLLT1, MLXIP, MMAB, MOGS, MOV10, MPG, MPV17L2, MROH1, MRPL4, MRPS12, MRPS25, MRPS26, MRTFA, MRTO4, MSH5, MSTO1, MTA1, MTG1, MTG2, MTHFR, MTLN, MTOR, MUC6, MVD, MVK, MYBBP1A, MYO15B, MYO18A, MYO19, MYO7B, MZF1, NAA10, NACC1, NADSYN1, NAT9, NAV2, NAXD, NBPF9, NCDN, NCKAP5L, NCLN, NDOR1, NDUFA11, NDUFS6, NDUFV1, NEURL4, NF2, NFATC2IP, NFKBIB, NKAIN4, NKD2, NME2, NOC2L, NOC4L, NOCT, NOD1, NOL6, NOM1, NOP14, NOP16, NOP2, NOS1AP, NPAS1, NPDC1, NPHP4, NPIPB3, NPM3, NPTX2, NR2C2AP, NUDC, NUDT4, NUP85, ODF2, OGFOD3, OGFR, ORAI2, PALD1, PANO1, PAXX, PCDH1, PCED1A, PCNX3, PDAP1, PDCD11, PDCD5, PDXK, PDXP, PEAK3, PELP1, PEX16, PFAS, PFDN6, PGAM5, PGAP6, PGGHG, PGP, PGS1, PHF8, PHKG2, PHRF1, PHYHIP, PICK1, PIEZO1, PIGQ, PIP5K1C, PISD, PKD1, PLCXD1, PLEKHA4, PLEKHG6, PLEKHM1, PLIN4, PLK1, PLPPR2, PLXNA3, PMM2, PNKD, PNKP, PNPLA6, POC1B-GALNT4, POLD4, POLE, POLG, POLM, POLR1A, POLR2H, POLR3D, POLRMT, POM121, POP1, PPCDC, PPM1F, PPP1R16A, PPP5C, PPP6R2, PPRC1, PRAF2, PRELID1, PROB1, PRORP, PROSER3, PRPF40B, PSMA7, PSMG3, PSMG4, PTCD1, PTDSS2, PTGES2, PTK6, PTPA, PTPN23, PTRH1, PUS1, PUS7, PXDN, PYCR1, PYCR3, QRFP, QSOX1, QSOX2, QTGAL, QTRT1, RAB11FIP5, RAB4B, RABEPK, RANGAP1, RAPGEFL1, RAVER1, RBM14, RBM15, RBM19, RBM28, RCN3, RECQL4, REXO1, RHBDD3, RHOT2, RIN1, RMDN3, RNF123, RNF126, RNF215, RNPS1, RPA4, RPAIN, RPH3AL, RPS6KA4, RPTOR, RRP1, RRP12, RRP9, RRS1, RTEL1, RTL10, RUSF1, RUVBL2, RXFP4, SAFB2, SAMD4B, SATB2, SCFD2, SCLY, SCRIB, SDF2L1, SDSL, SEC16A, SEC61B, SEMA4B, SENP3, SETD1A, SFXN2, SFXN5, SGSH, SH3BP2, SH3TC1, SHB, SIGMAR1, SIRT6, SKIC2, SLC12A9, SLC17A9, SLC25A34, SLC27A4, SLC2A6, SLC2A8, SLC35A2, SLC35C1, SLC35D4, SLC35E4, SLC38A12, SLC38A7, SLC39A13, SLC39A3, SLC43A2, SLC49A3, SLC52A2, SLC5A6, SLC7A6, SLC8B1, SLC9A1, SLC9A8, SLFNL1, SLX4, SMARCA4, SNAPC4, SNRNP70, SNRPA1, SNRPD1, SNX22, SPATA31G1, SPHK1, SPNS1, SPOUT1, SPRED3, SPRN, SRCAP, SRM, SRPK3, SRRT, SSBP4, ST3GAL2, ST6GALNAC6, STAP2, STRADA, STRN4, SYMPK, SYN3, SZT2, TAF1C, TAOK2, TATDN2, TBCD, TBL3, TCF25, TCIRG1, TCOF1, TECPR1, TEKT5, TELO2, TET3, TEX14, TFPT, THOC6, THOP1, TICRR, TIMM13, TIMM44, TLCD3A, TMEM120B, TMEM138, TMEM198, TMEM201, TMEM208, TMEM222, TMEM255B, TMEM259, TMEM86B, TMPRSS5, TMPRSS9, TNFRSF12A, TNFSF14, TNIP2, TOM1, TOMM40, TOP3A, TOR2A, TOR4A, TRABD, TRAF3, TRAF7, TRAPPC12, TRAPPC14, TREX1, TRIM11, TRIM16, TRIM47, TRMT1, TRMT61A, TRMU, TRPC4AP, TRUB2, TSPAN17, TSSC4, TUBA1B, TUBG1, TUBGCP6, TYK2, UBE2J2, UCK2, UHRF1, ULK4, UNC13D, UPP1, URB1, URM1, USB1, VARS1, VPS16, VPS4A, VTI1A, WDR25, WDR4, WDR46, WDR55, WDR90, WIZ, XPO5, XPO6, XRCC3, YDJC, YJU2B, YY2, ZBED1, ZBED4, ZBTB17, ZBTB42, ZBTB48, ZC3H12A, ZDHHC8, ZDHHC9, ZFPM1, ZGPAT, ZMIZ2, ZNF142, ZNF316, ZNF335, ZNF446, ZNF496, ZNF513, ZNF552, ZNF579, ZNF584, ZNF587, ZNF587B, ZNF593, ZNF598, ZNF672, ZNF7, ZNF707, ZNF750, ZNF77, ZNF783, ZNF8, ZNF814, ZNF865, ZNRD2, ZNRF1, ZSCAN1
